Paper: PMC3289087
Gene lists read by software from the paper's tables and supplementary files (Rummagene). Names were converted to human gene symbols, whatever the organism studied; row order is not kept.

Column: 1477-5956-9-S1-S9.nxml--Name
Caption: simulation, the algorithm was then applied to the breast cancer microarray data published in [**2**]  List of tested 199 genesCDKN1APTTG1MITFHBBCSF1TIMP1F9VHLCD1ASFNSOAT1FCGR1AFASHBG1WARSKIR3DL1CD8AIL6TWIST1CXCL1IFNB1PTK2SPP1TP73CD53NAB2IL1BAPOBIL8TAF7PTP4A1HSD17B8ABCB1PBKTACR1MAOBRPL10IVLERBB2CCL2BBC3TP63RFWD2FGFR4NAT1SELEFASLG
Genes (7): TP53 EGR1 FOS TFAP2A CREB1 ETS1 MYC

Column: 1477-5956-9-S1-S9.nxml--Symbol
Genes (50): GNRHR SOD1 IL10 OPRM1 BCL2A1 IER2 DRD1 PRLR BDNF F7 SCN3B CYP11A1 MT2A ICAM1 ITGAX MEFV PSENEN MUC1 SERPINE1 CSF2RA FOS F3 PSMB9 GCLC IFNG SERPINC1 VHL GNAI2 WEE1 LTA IL3 TRH ADRB2 MMP1 TERT IL2RA CCL5 TGFB2 CAT EIF4E LTF CHEK1 CDC25A CXCR4 TNF ODC1 NR4A2 SOD2 DBH TNFAIP6

Column: 1477-5956-9-S1-S9.nxml--Symbol_1
Genes (49): PLAU NDRG1 TFAP2A HTT RB1 CXCL1 CDK4 ID1 NR3C1 PTHLH EXO1 INS PTH SPINK1 MYC PPARG GADD45A FGF2 S100A9 CSNK1A1 COL2A1 POLB FMR1 HBB TF ATF2 BCL2L1 CCND1 BRCA1 F8 CFTR TFRC MDM2 EGR1 MT2A VIP CASP1 FGFR2 CCR5 PTGS2 HLA-DRA CD82 EDN1 FN1 BAX KRT14 TSC22D3 APOA2 SST

Column: 1477-5956-9-S1-S9.nxml--Symbol_2
Genes (48): CSNK2B CYP3A4 DDX18 IL6ST TPT1 ACE FGA APAF1 CCNA2 ABCA2 TEAD1 TP53 CYP2A13 YBX1 ZNF268 NOS2 CIITA TOP1 CGA IL2 KRT16 PENK TALDO1 TRA SLC9A2 IL2RB CRH CXCL3 NFKB1 HLA-DPB1 REN SOX9 COP1 PIM1 CDK4 CRP CYP19A1 SFTPD FXR2 CSF1 GSN IRF1 KRT14 ALOX5AP SLC9A3 ATF3 TNFRSF10C COL1A2

Column: 1477-5956-9-S1-S9.nxml--Symbol_3
Genes (47): IFNB1 WARS1 FAS HBG1 ABCB1 IVL CXCL8 F9 PBK MAOB TP73 MITF SPP1 TACR1 ERBB2 BBC3 HSD17B8 FCGR1A FASLG IL6 IL1B TWIST1 SFN CDKN1A CD8A KIR3DL1 TP63 SOAT1 PTK2 SELE VHL CCL2 CD1A CD53 NAB2 APOB TAF7 CXCL1 TIMP1 NAT1 PTTG1 FGFR4 CSF1 HBB RPL10 COP1 PTP4A1
